Paper: PMC4549833
Source: Rummagene, which extracts columns of genes from supplementary tables. Genes are given as human symbols even where the study used another organism, and not in the table's order.

Column: 12864_2015_1759_MOESM3_ESM.xlsx-MFX_IHNVstatus_FC1_5_category-Unnamed_3
Genes (98): ADA, AIF1, ALDH7A1, ANGPTL5, ANXA5, ARHGAP29, ARHGAP35, ARRDC1, B2M, B3GLCT, BZW2, C1QB, C1S, CARTPT, CCDC77, CCNB1, CD74, CEBPD, CERS2, CNDP2, CNTN1, CORO1A, CP, CPAP, CRHBP, CTSK, CTSS, CYBRD1, CYP4B1, DNAJB9, EMILIN2, FDPS, FLI1, FMNL1, FOXC1, FPR1, GCHFR, GLRA2, GOT2, GRIK3, H1-0, H2AZ2, H3-3B, HBA1, HMGCS1, HSD17B14, IL1R1, ITM2B, KCNK15, KIF4B, KLHL6, LBR, LGALS3BP, LPL, LTBP1, MAP4K5, MCM7, MPZ, MVD, NFU1, NPPC, NR2F2, NSDHL, OTOR, OTP, OXCT1, PAX6, PCLAF, PGAP1, PGRMC1, PLA1A, PMCH, PPME1, PSAP, PSMB6, PSMB7, PVALB, RAN, RBP1, RCL1, RPLP2, RPS2, RRM2, SCG2, SLC22A7, SMC3, TAC1, TAPBP, TFPI2, TKT, TMOD2, TOP2A, TPST2, TRH, TRIM17, TRPV1, VDR, XDH

Column: 12864_2015_1759_MOESM5_ESM.xlsx-cluster1_out_of_4-18-Abbreviation
Genes (8): DCK, DHX58, HERC4, NAMPT, NFKBIZ, NMI, RBMS2, SAMD9

Column: 12864_2015_1759_MOESM5_ESM.xlsx-cluster2_out_of_4-45-Abbreviation
Genes (32): ANOS1, CHST12, COL9A3, DCXR, EEF1G, EIF3L, EXO1, FBLN7, FIBP, GABARAPL2, GGNBP2, IL9R, KISS1R, KRTAP4-4, LYN, MORF4L1, MYD88, NLGN4X, PAPSS2, PDCD5, PIH1D1, PPFIBP1, RPL17, RPS12, SDR16C5, SELENOH, SLC35F2, SSBP1, TM9SF2, TOMM40, UBA52, UBE2L3

Column: 12864_2015_1759_MOESM5_ESM.xlsx-cluster3_out_of_4-41-Abbreviation
Genes (27): ALDH7A1, CCDC51, CDK4, CFAP251, EIF3L, EIF4G2, GGH, GNB2, GNL2, GTPBP10, KIDINS220, LIG1, MAP1LC3B, NAA50, NPC2, PCGF5, PDGFRB, PTGES3, S100A1, SIVA1, SLC6A15, SPINT2, SRSF9, TMED2, TSPAN8, XPNPEP1, YBX1

Column: 12864_2015_1759_MOESM5_ESM.xlsx-cluster4_out_of_4-58-Abbreviation
Genes (36): ADGRE1, ARNT, CLDN19, CREM, FOSL2, GTPBP10, HYAL2, IGFBP4, MACROD1, MAMDC2, MAP1LC3A, MBP, NABP1, NCOR2, NFYB, PBRM1, PPP3R1, PPP6R2, PREP, PTPRR, PWWP2A, RBM5, RIC8A, RNF8, SKIL, SPOCK2, SRSF9, SULT4A1, TAF10, TCHH, TENT4B, TKFC, TP53, TSHB, TUBE1, ZSCAN2

Column: 12864_2015_1759_MOESM4_ESM.xlsx-MFX_polyIC_FC1_5_category-Unnamed_3
Genes (97): ABCD3, ADPRH, ALDH7A1, ANXA5, APCS, B3GLCT, BAG3, BANF1, BCKDHA, BTN1A1, BTN2A1, C7, CD9, CEBPB, CLDN4, CLK4, CR2, DCK, DTX3, DTX3L, EIF2AK2, EIF2S3, EIF4A2, FANCL, FCGR1A, FRK, GBP1, HBB, HEBP2, HELZ2, HERC5, IFI35, IFI44, IFIH1, IFIT5, IL10RB, IRF3, IRF7, LGALS3BP, LGALS9, LMO2, LPL, MEFV, MLC1, MORC3, MOV10, MRPL16, MX1, NAMPT, NMRK2, OGFR, PARG, PARP12, PARP14, PARP9, PCM1, PIM1, PRSS16, PSMA6, PSMB6, PSMB7, PSMB8, PVALB, PYCARD, RAN, RANBP2, RASD1, RIGI, RIMS1, RNF135, RNF213, RNF31, RNF8, RPS2, RSAD2, RTP3, SACS, SLC22A7, SLC6A13, SPATS2, STAT1, TAP1, TAP2, TAPBP, TAPBPL, TENT4B, TRAFD1, TRIM16, TRIM25, TRIM29, TRIM39, TSPAN3, UBA52, UBE3A, UCKL1, USP18, ZNFX1
